Paper: PMC6648390
Source: Rummagene, which extracts columns of genes from supplementary tables. Genes are given as human symbols even where the study used another organism, and not in the table's order.

Column: CJP2-5-199.nxml--Gene_name
Caption: curve >0.7 and p < 0.00001 of protein contents revealed a remarkable upregulation of **2**  Differential proteins in hepatobiliary cancersUpregulation in hepatobiliary cancersUGT8APOC3BPIFCCA1F13A1CRPLGALS3BPIGHVIGKCIGKVIGLVIGLC2ITIH4LRG1SERPINF1SEPP1SIGLEC16TRANK1UGGT2VWFDownregulation in hepatobiliary cancersINPP5EANKS1BAPOA1BTDCPB2C3CST7DNHD1HGFACIGHMIGFALSKIF5CKIF13BPGLYRP2PCM1GPLD1PPBPPF4MENTF2PUS7LRBP4TFALBPON1SPTBN4CLEC3BTHAP4THBS1TMSB4XTNRC6CVASP
Genes (48): ALB, ANKS1B, APOA1, APOC3, BPIFC, BTD, C1orf56, C3, CA1, CLEC3B, CPB2, CRP, CST7, DNHD1, F13A1, F2, GPLD1, HGFAC, IGFALS, IGH, IGLL5, INPP5E, ITIH4, KIF13B, KIF5C, LGALS3BP, LRG1, PCM1, PF4, PGLYRP2, PON1, PPBP, PUS7L, RBP4, SELENOP, SERPINF1, SIGLEC16, SPTBN4, TF, THAP4, THBS1, TMSB4X, TNRC6C, TRANK1, UGGT2, UGT8, VASP, VWF
